Paper: PMC12663426
Source: Rummagene, which extracts columns of genes from supplementary tables. Genes are given as human symbols even where the study used another organism, and not in the table's order.

Column: 41598_2025_26775_MOESM1_ESM.pdf-0-Gene
Genes (10): AMOTL2, CCN2, HDAC6, ITGB1, COL12A1, AURKA, HPRT1, AXL, CCN1, MYC
